Paper: PMC10336525
Source: Rummagene, which extracts columns of genes from supplementary tables. Genes are given as human symbols even where the study used another organism, and not in the table's order.

Column: main.pdf-2-Gene
Genes (63): MAPT, GRIN2D, CDK5, GRIN2A, CHRM1, CASP3, COX4I1, COX7B, APP, CSNK2A1, COX7A1, COX6B1, CAPN1, AKT3, GAPDH, NFKB1, SDHA, COX6C, MT-CO3, MAPK1, GRIN2B, MAPK3, MAPK9, CASP9, COX5A, SDHD, PTGS2, COX7C, IL1B, AKT1, CASP8, GSK3B, MTOR, PIK3R1, NOS2, COX8A, GRIN2C, CALM1, TUBB4A, NOS1, WNT4, CHRM5, INS, CALM2, CTNNB1, TUBB, MT-CO2, SDHB, SDHC, SNCA, GRIN1, CHRNA7, TNF, COX5B, PIK3CA, NRAS, RELA, MT-CO1, CACNA1C, MAPK8, COX6A2, PIK3CD, CALM3

Column: mmc2.xlsx-Sheet1-Gene_Symbol; mmc3.xlsx-Sheet1-Gene_Symbol
Caption: Multimedia component 2
Genes (1294): NT5C2, ADORA2B, PTEN, CXCR4, MIF, FARSA, MT-CO1, MDH2, PLA2G1B, ACO2, BCL2, ITGB5, FURIN, TLR9, APRT, COX6C, EGLN3, PLAU, HTR2B, DPP7, SLC36A1, HDAC2, NNMT, SLC26A4, AOC3, GABRG1, GPR151, TPO, ATP1A2, STK17B, ATAD5, GRIN2C, CACNB2, COX7A1, CHRM1, NOS3, WRN, PLA2G4A, TRPV2, SLC13A2, PIK3CD, PSMB5, ACVRL1, ATG4B, GNAO1, PTP4A3, GABRA5, IP6K2, PCCB, TACR2, TPSAB1, RIDA, BAP1, POLI, SERPINB7, PNP, NUAK1, OGDH, TUBB3, CACNA1S, PTGDR2, ESRRB, ARG2, SLC15A1, GABBR1, FUT4, GAPDH, GJA9, TFE3, SEC14L3, FGF22, EIF4H, NR2F2, GJA1, PLAT, TAS1R3, MMP9, ATP1B4, SCN3A, CYP17A1, STK16, GSTO1, GJE1, S1PR1, CDK5, ADORA1, CDK4, UCKL1, SDHD, TYMS, TGFBR1, PYGL, AGXT2, CREBBP, GLI1, ELOVL5, VLDLR, ATP1B3, SHMT2, TREM1, TRPM8, SCN2A, SUMO1, AMY2A, HTR3E, USP7, TLR4, GJA10, SLC7A2, FPR2, BRD4, AKR1B10, ELOVL2, CA2, AMY1A, SIRT2, MAOA, SCN2B, SCN8A, RACGAP1, TRA, FLT3, DNMT1, RAPGEF3, ABCC4, MAPK13, SMOX, APP, CA4, NAPRT, CLK1, ABCB11, CYP3A4, ABL1, COLQ, SLC28A3, TOP2A, CA7, HCRTR1, METAP2, SLC16A2, PTGER1, PAFAH2, SUCNR1, P2RY2, FYN, FFAR4, MAPK14, HSD11B1, SIX1, PKIA, TNFRSF10B, CKMT2, HNF4G, BCAT2, SLC8A1, CDK2, PRKAG2, SLC6A3, HSP90B1, ATP5F1B, SHMT1, SCN11A, HRH2, FECH, TRPV3, AKT3, FARS2, SLC29A1, GLA, CHRM4, LYZ, EPHX2, IARS1, SCN10A, CBS, CPB1, KCNH2, HSPB1, GPRC6A, PADI2, CDC37, CHRNA3, AKR1B1, RELA, TUBA1B, APOD, MPO, GLYATL1, HARS1, DHODH, CRHR2, NR1I2, GABRP, SLC13A4, STS, GRIA4, SIRT3, ERN1, RHO, BAK1, HSPA1B, SLC33A1, TRAP1, ADH1C, SQLE, PPP3CA, HRH1, SMN1, GPR18, RGS7, KCNA6, PGR, SELL, ALOX12, ACTB, LRAT, P2RX3, RCOR1, FTH1, GJA5, ACSL4, CARM1, MAPK1, SDHAF2, PBRM1, RGS8, TUBB, PABPC1, RGS17, PRSS2, GEM, GABBR2, ADK, HSPA5, LOC102724652, SENP6, SLC16A1, SLC22A8, ACSS1, MC5R, MMP3, SLCO2A1, MC3R, AQP9, SUCLG1, SDS, KCNC1, GLS, ACVR1, MET, HCAR2, RGS12, GJA8, GLRA3, CSNK2A1, RIPK2, ODC1, AOX1, PTPN6, PADI3, AKT1, BCHE, NEIL1, RPS6KA3, RCVRN, CA12, CTNNB1, KDM5C, TFRC, PMP22, FOXO3, GSS, ACSS2, GABRA6, CACNA2D2, PRKCB, SRD5A2, XBP1, RDH5, GET3, CCKAR, PIK3R1, MDM2, ADRA1A, GABRG2, RGS4, ALOX5, GSTM1, CX3CR1, GSTP1, ATP5F1C, PTGDS, SLC16A8, PRKCE, MCL1, P4HTM, SLC22A1, NAE1, TRPC5, FLT1, SLC6A5, AKR1C1, CDC7, TOP2B, HTR3D, PLA2G2A, YES1, PRKCQ, ACP1, SMN2, TYR, CNGA2, ARAF, CISD1, KCNK4, TUBA3D, JMJD6, CYP1A2, POLA2, S1PR4, SLC1A3, TACC3, F2, CBR1, IDH1, LPCAT1, SLC38A3, NEK2, UGT3A1, TK1, YWHAB, RNASE1, LSS, BCL2A1, LCK, FXYD2, PRSS3, SLC6A4, HSD17B10, GJD4, EIF3F, KCNC3, TRIM24, TBXAS1, AHR, ABCC2, NR0B1, GLT6D1, PIM1, TUBB6, BCL2L1, SPTLC2, LARS1, IL4I1, HSPA1A, RAPGEF4, PTGS2, PADI4, PTPN7, SLC6A1, HTT, TUBB8, TSHR, PKN1, IDE, NQO2, CDK1, PPARD, GRM5, GJC2, ATOX1, KLK7, GABRE, ATP4A, HTR6, LY96, POLH, HTR2A, SLC23A1, NR1H3, TP53, TMLHE, PRKD3, PYGM, TUBA3E, HDAC7, BCL2L11, GC, MLLT3, PDE4A, NFKB1, CYP1A1, PPP2CB, GRIK1, BAX, PTPN2, CACNA1A, MMP1, HGS, NFE2L2, CHRFAM7A, SLC29A2, GRK3, PDGFRB, ABCC3, PPARG, SLC22A6, MTNR1A, CHRNA4, SLCO1B3, P2RX4, ERAP2, GRM8, HIF1A, HTR1B, YARS2, GPR35, CRBN, TUBB2A, TUBB4B, PRKCH, PRKCA, FOLR1, SSTR2, TF, THPO, ATP1A1, AKR1A1, CASP3, UHRF1, HBA1, SLC25A10, ADRB2, SEC14L2, P2RY1, GABRB1, RBP4, BRAF, PRKCG, IKBKB, ADA, HAL, PRDX5, PLA2G7, SLC28A1, CTSD, KARS1, TMPRSS6, GALK1, CLCN3, CYP2C8, MTOR, HDAC4, PVR, PAFAH1B3, UBE2I, NEK6, MARK4, SRD5A1, AKR1C2, FABP3, P4HA2, CA1, RTCB, PAX8, CYP2A13, ACSL1, SLC5A2, ADORA3, PIN1, MGLL, CA9, SMAD2, SCN4A, PTPRF, GLYATL2, CTDSP1, LMNA, INS, HSD17B2, DAPK1, NR1H2, GJB4, DPYD, PIK3CA, SOAT1, GJB3, NR4A1, CDC25B, KCNJ6, TRPC6, PLK1, SIAE, PTGDR, ABCC6, RXRG, VEGFA, CEBPB, CHRNB3, ADRA2B, CHRNB2, HTR3A, CACNG2, ELANE, FEN1, LARS2, HDAC6, IGF1R, PON1, RORC, FABP2, AFG3L2, GNMT, GLRA1, PNMT, ABHD5, GRM2, FABP1, PKLR, DPP4, SLC7A1, PTPN11, SI, JUN, KCNJ9, PDHB, ESRRG, KDM4A, KCNB1, PDE5A, NCOA1, SPTLC1, SLC37A4, ABCC9, HNF4A, PLIN5, ERG, HBA2, NTSR1, SLCO1B1, SCN3B, SMARCA2, APAF1, SLC6A12, ESR2, L3MBTL1, HTR1E, F7, XDH, RAB9A, CACNA1D, CKMT1B, OAZ1, DIRAS1, GNAI1, KDM5D, ISG20, CACNB3, ALKBH2, MGAM, ALDH5A1, CYP51A1, OTC, MAP3K8, PRKAA2, MAP4K2, CRHBP, USP1, SLC6A9, GABRA4, SLC23A2, CA13, ARF1, CACNG1, ACVR1B, PLD2, CTSK, DGKA, FADS2, TRPV4, MTAP, MT-CO3, P3H2, CAPN1, TUBA3C, TTPA, MAPT, ESRRA, ASNS, QPRT, GLYAT, SLC5A6, F3, DAO, KCNA10, BAAT, BCAT1, DPP8, ID4, SYNJ2, APOA2, GRIN3A, EGFR, PTGES, PKM, PDE3A, BST1, LPCAT2, MAPK11, PDE2A, KCNA2, INSR, GALNT2, PTPRC, PADI1, OXCT2, NLRP3, HDAC11, PRKN, ARF6, PRKDC, PTK2, BAZ2B, HTR1A, PTGER4, CHRNB4, REL, FBP1, ASPH, MPI, TLR7, TAS1R2, PECR, MCCC2, CCL8, GABRA1, PPP1CA, C5, LCT, CTSG, ADRA2A, OXCT1, GABRR1, HSF1, GRIN2B, CACNB1, KCNB2, COX8A, MPHOSPH8, SDHC, MTNR1B, KCNA5, BRCA1, ALOX15, MAOB, GJB2, P4HB, AHSP, F12, COX6B1, NOX4, IMPDH1, P2RY6, KCND3, TAAR1, ARNT, ABCC1, GBA1, MAPK12, TAS2R16, PRKAB1, RARG, PPP2CA, NPY2R, TUBB2B, FOLH1, GCSH, PTGER3, GJC3, RBP3, RDH11, PDE11A, PHYH, CHRND, TNK2, KCNQ1, ABCG1, ACE, GJC1, KCND1, TRIM33, GRIA1, SYK, CBX1, HCAR3, PMP2, CACNB4, NFKB2, CACNA1B, ELAVL1, AMHR2, ADRA2C, CCND1, DHFR, SIRT5, NCOR2, TUBA1C, CASR, JAK2, MCCC1, DRD4, CASP9, PPARA, USP2, RORA, GANAB, SERPINA6, ALB, SLC16A4, MYOC, STK33, AZIN2, TEK, ATP1A3, DRD1, PTGER2, OGFOD2, ASL, PSMB2, PTGIR, EHMT2, YAP1, CKMT1A, GPRC5A, CYP19A1, EHMT1, UGT1A1, TLR2, MYLK, GLO1, ADRA1B, CLEC4E, OPN1LW, GRIN2D, KCNJ5, TUBB4A, CS, EDNRA, RDH8, DHRS3, AR, NSD2, HDAC9, GUCA1A, CDK6, ATM, ADRA1D, ALPG, FXN, CDK15, KCNMA1, TDP1, RIPK1, S1PR3, TTR, GABRG3, TNF, TMIGD3, SUCLA2, THRA, GPR27, SDHB, AMD1, CCR4, EDN1, RHOA, PCCA, ANXA1, MMP13, ADAM10, CTSB, SLC28A2, ELOVL4, CRYGC, GABRA2, ERBB2, HDAC8, TRAPPC3, GRIN2A, SRPK2, PLD1, MBD2, PCNA, CA5B, LDHA, ALDH3A1, ALDH1A1, GAMT, NPR1, THRB, ITPA, SLC19A1, CHRM3, HIF1AN, CFTR, MMP2, ACACB, ATP1B1, HDAC3, CYP2C9, PLK4, SLC16A5, GJA4, AMY1B, SLC6A2, LALBA, SMS, SLC2A2, SLC7A8, NT5E, TK2, P3H3, MAPK10, PLEKHA1, PADI6, IFNG, CACNA2D1, TUBB1, GJD3, ROS1, FARSB, ADCY1, P3H1, AXL, SOAT2, SARM1, CALM2, C8G, CAT, RARRES1, GLRB, MITF, MGAM2, DDAH1, S1PR2, HPRT1, FABP5, SLC25A4, PKD2L1, PSMB1, HSD17B11, CA3, PDE10A, HLCS, GSR, P2RX1, FKBP1A, AKR1C4, KMO, OR51E2, SIRT1, PRMT1, ADAM17, RELB, SENP8, UROS, ACACA, SCN5A, LCMT2, SDHA, SARS1, CHRNA5, GRIA2, HDAC1, USP47, CCNA2, PLOD1, RIN1, RECQL, CNR2, ABCC8, DCT, CASP6, PRKAB2, CP, NR3C1, UBA3, IL13, SCN7A, GM2A, PCYT1A, SLC13A5, SIGMAR1, ATR, HTR7, HDC, HDAC5, OGFOD1, SLC16A7, KCNA7, HSPA2, HCK, ALKBH3, SNW1, ADAM28, ESR1, GUCY1B1, KDM1A, ADRB1, UBA2, SLC46A1, KCNJ3, NOS1, KCNA4, HTR2C, BARD1, SCN1A, LTF, CYP2A6, UBE2N, SLC16A6, CYP27B1, BGLAP, NR1I3, DUSP3, GPER1, CRYAB, ACSL3, APOBEC3A, KDR, CD38, HMGB1, SRR, COX5B, EPHB4, CALM1, RDH14, TXNRD1, SELP, TST, GRM4, FOLR2, GJB7, VCAM1, ALDH1A2, MAPK9, OPRL1, IDO1, UBA1, GABRQ, NPSR1, HSD17B3, GRIK2, ACOT13, TARS1, CYBB, HSD17B6, FADS1, ECI2, SUCLG2, PPP5C, MAP3K7, CRYGD, ALAS2, PPT1, HSP90AA1, SALL1, PIPOX, CHRNA9, CTSS, PLG, HIBCH, SLC13A1, CHRNB1, NCOA2, PDE4B, GJB5, GABRB3, CAMK2B, RDH12, IL2, SEC14L4, PLA2G2E, PRSS1, S1PR5, PPP3R1, GABRA3, ITGA4, CES2, HMGCR, CACNA1C, COX7B, IYD, SF3B3, DPP9, CHRNG, CKM, IPMK, PMVK, ALPL, NPC1, MT-CO2, PRKCD, FAAH, ASS1, PRKCI, OPRD1, ACADSB, DDAH2, CYP1B1, B4GALT1, CRYBB2, EZH2, CSNK1G2, SNCA, CA5A, KRTAP5-2, FUT7, VDR, GGCX, CDIPT, ACHE, PTGS1, HDAC10, ERAP1, MUC1, MMP12, HTR3C, ABCG2, CKB, CCNA1, SLC5A7, CES1, RNASE3, GJA3, BACE1, TARDBP, CRYAA, FLT4, FDPS, PCYT1B, TRPA1, TOP1, PAEP, WNT4, RXRB, SMAD3, ACTA1, LTA4H, RARA, PPIA, SLC2A1, SAE1, GJD2, REN, GLRA2, GCAT, AURKB, MAP2, PHOSPHO1, MME, PRKAG3, GJB1, KCNA3, FFAR1, ADORA2A, IL1B, RLBP1, SLC1A1, ALDH1A3, STAT6, PTPN1, NR2E3, KDM4E, ABCB1, GRK2, SLC32A1, CACNA1F, CHRNA10, GFER, ALDH1B1, GRIN3B, HBB, CYP2C19, HCRT, ADH1B, CASP7, IMPDH2, TAT, HAP1, GABRB2, VARS1, ARSA, FFAR3, RETSAT, ABL2, CSNK2A2, SLC13A3, TNKS, P4HA1, RUVBL2, TERT, SLC6A8, ARG1, HPGD, COX4I1, ABAT, XPO1, ALOX15B, PCTP, RNASEH1, CA14, APEX1, SLC6A11, EGLN2, ALDH2, SLC7A5, CNR1, GARS1, LCMT1, PAM, SRC, APOBEC3G, NPY1R, KLF5, RXRA, SHBG, SLC7A3, CRTAP, TRPV1, PLA2G2D, CHRM2, GSK3B, P2RY11, EGLN1, GAA, JAK1, COX5A, CDK5R1, FABP6, RBP1, NR3C2, CSNK2B, AGXT, AMY1C, TUBA4A, PIK3CG, ABCB6, MAPKAPK2, AURKA, SLC5A1, YARS1, CASP1, CALM3, LTB4R, COX6A2, CYP2D6, CXCL8, SLC7A4, HTR3B, TYMP, PRKD1, GRIN1, FFAR2, FOS, OPRK1, BBOX1, GSK3A, ALAS1, PC, CYP46A1, ITGAL, CA6, PLOD2, CHRNA2, GALR3, ALK, AVPR2, RDH13, DRD2, SLC6A13, NR1H4, HSP90AB1, CHRNA1, SLIT2, TUBA1A, AVPR1A, ADH1A, PAH, RFK, MAPK3, SCN1B, PARP1, SLC16A3, TSNAX, MAPK8, PREP, GRIA3, FABP4, GPR84, PRKAA1, PRKACA, ADH5, DLG4, PLOD3, FASN, CTH, TH, SETD7, LSM6, PRKCZ, PRKAG1, RARB, MDM4, NOD2, BLVRB, SCN4B, XIAP, COX7C, NMUR2, YWHAG, GJB6, KCND2, NFKBIA, AMY2B, CXCR1, RAC1, TARS2, NEIL2, CLK3, SCN9A, CDC42, POLK, ATP5F1A, ATP1B2, CHRNA7, CETP, CHRNA6, NOS2, DBH, CHRM5, BLM, AKR1D1, PTGR1, KCNA1, TNKS2, SENP7, ALPI, NRAS, GPBAR1, PDE4D, ELAVL3, GMNN, POLB, DHRS4, GOPC, AKR1C3, DRD5, PDE7A, HSD17B1, OPRM1, STAT3, GLTP, PDE3B, IARS2, HTR5A, GRM1, PTK2B, PAFAH1B2, CSNK2A3, GLDC, GNA15, GATM, KCNC2, P2RY4, TYRP1, DBI, PREPL, HSD11B2, PTGFR, ATP1A4, CASP8, GABRD, ANPEP, CASP2, PLIN1, GANC, HSPA8, TFF2, KAT2A, TBXA2R, ABCA1, IDH2
